Paper: PMC10054151
Gene lists read by software from the paper's tables and supplementary files (Rummagene). Names were converted to human gene symbols, whatever the organism studied; row order is not kept.

Column: microorganisms-11-00551.nxml--Gene_Symbol
Caption: cell division (CDC42), ubiquitination (UBE2I), and steroid hormone receptors/transcription factors (ESR1, NR3C1) (Figure 4B, **Table 1**)  Top-10 hub genes identified in the merged PPI network and correspondent targeting EV-miRNAsMAPK1MAPK14ESR1SMAD4PIK3R1UBE2INR3C1STAT3CDC42YWHAZ
Genes (10): CDC42 ESR1 MAPK1 MAPK14 NR3C1 PIK3R1 SMAD4 STAT3 UBE2I YWHAZ
